Paper: PMC4382841
Source: Rummagene, which extracts columns of genes from supplementary tables. Genes are given as human symbols even where the study used another organism, and not in the table's order.

Column: 12967_2015_Article_439.nxml--Unnamed_0
Caption: cells. The detail of AQPs expression in different cancer tissues is summarized in Table **1**  AQPs expression in different human tumorsAQP1AQP3AQP4AQP5AQP7AQP8AQP9
Genes (7): AQP7 AQP3 AQP1 AQP9 AQP5 AQP4 AQP8
